Paper: PMC4189750
Gene lists read by software from the paper's tables and supplementary files (Rummagene). Names were converted to human gene symbols, whatever the organism studied; row order is not kept.

Column: 12967_2014_Article_252.nxml--Unnamed_0
Caption: and were treated with DNase I (Invitrogen, Carlsbad, CA). Then cDNA was synthesized using oligo(dT)**1**  Primer sequencesβactinCOL1A2COL2A1CTGFEMRIL-4IL-7IL-10IL-12ITGAMSMAD3
Genes (8): IL4, SMAD3, ITGAM, IL10, COL2A1, IL7, COL1A2, CCN2
